Paper: PMC8448594
Gene lists read by software from the paper's tables and supplementary files (Rummagene). Names were converted to human gene symbols, whatever the organism studied; row order is not kept.

Column: JO2021-5193913.nxml--Gene_symbol
Caption: symbol of the 7 DEcircRNAs. The basic characteristics of the DEcircRNAs are listed in **Table 2**  The information of the 7 cancer-specific DEcircRNAsRANACACAKEAP1BBS9SEC24AZFRUGGT2
Genes (7): ACACA, BBS9, KEAP1, RAN, SEC24A, UGGT2, ZFR
